Paper: PMC8871616
Source: Rummagene, which extracts columns of genes from supplementary tables. Genes are given as human symbols even where the study used another organism, and not in the table's order.

Column: IPHB_57_1557700.nxml--Gene
Caption: USA. Real-time quantitative PCR was performed using a real-time PCR system (7500, Applied Biosystems). **Table 1**  Real-time PCR primer sequencesIL-1βIL-6COX-2MMP-2MMP-9GAPDH
Genes (5): GAPDH, IL6, MMP2, MMP9, PTGS2
